Gene lists read by software from the paper's tables and supplementary files (Rummagene). Names were converted to human gene symbols, whatever the organism studied; row order is not kept.

Genes (1766): HYCC2, MKI67, TMCO4, TRIB1, CASP1, SCAI, PRKG2, SH3PXD2B, KNL1, DHRS7, GJA1, PLXDC2, CAP2, MCTP1, ISG15, FAM117B, GBP2, PALLD, SIX4, MICAL2, GAL3ST4, VPS4B, NFIX, GABPB1, GADD45A, FBXO22, NAALADL2, LIG3, JARID2, SLC35B2, ITGB8, B3GALNT1, SP3, RFX8, TVP23B, TRIP12, STARD3NL, REST, FSAF1, CDC42EP5, TET2, BTBD3, DMAP1, CREB3L1, SPTSSA, SH2B3, MFF, CXCL10, PRPS1, TRIM27, FASN, SOX5, MCM2, APAF1, SMIM15, SEC61B, SNX29, NUAK2, NMD3, NCOA2, RAB23, DEPDC1, AGTR1, TNFAIP3, WDR47, LIPG, MATN2, VASH2, MTMR6, KAT2A, SLC6A9, PRP4K, STX1A, ENDOD1, RELL2, MRPL32, GAB1, AKAP10, AHR, TNFAIP6, CDCA7, SLC4A4, ARL10, WRNIP1, NRBP2, PREP, SLC9A6, PDLIM1, FUBP3, ABCB10, FBXO28, ISOC1, TPM1, ARLN, EPHB2, SNAPC5, CPA4, BMP2, HERC5, EHD3, SLC35B3, CAMK1D, CHST11, SYNC, VGF, FAM120AOS, WWTR1, CHORDC1, HPCAL1, RIOK3, HIPK2, PBX2, NAA15, PDPN, PREPL, RAB31, ZNF451, NEXN, PPARGC1A, PSG4, YEATS2, RGMB, MSRB3, CACNB3, SARAF, MBOAT2, RSAD2, IL7R, LMO7, ARHGEF28, CIZ1, ATPAF1, RNF152, PLBD2, KCNH2, NEK7, SLC6A8, GALNT7, WASHC4, MKLN1, ETS2, COA6, MAPK9, DYNLL2, SLC6A15, NREP, IFI44, PNPO, B3GLCT, DMD, CRABP2, GRIPAP1, CCDC112, IRF2, GRK3, UAP1L1, TRIB3, TMX3, RNF150, NFYB, FRYL, FOSB, DDR1, LDB2, SEZ6L2, PSME4, SFXN1, SSR1, PTGR3, CXADR, LAMA4, LOXL3, PMAIP1, CCDC121, RAP2B, RMND5A, MORC4, TBX5, PITPNM1, WTIP, GTF2IRD2, UBA7, BHLHE40, THY1, MYO1E, DIRAS1, SGTB, ADGRA2, FSTL3, SKP2, MED28, HGF, VDR, VPS41, GPRC5A, C6orf120, FOXF2, CXXC5, TMTC3, UBQLN2, TBCEL, CAMK2N2, TMED8, MAPK8IP1, EREG, UTP15, CNOT6, H3-3A, PRXL2A, CCN3, SHC4, TGFB1, ARHGEF10, RASGRF2, DICER1, TRAPPC11, PPP2R3C, IMPA1, POSTN, F2RL2, UGDH, SRP19, TNFRSF21, RNGTT, CNIH3, TUBG2, MT1E, BDNF, GPR180, ID2, FRAT2, CNTN3, APH1A, DUSP8, SIX1, PPM1B, RGS17, CALCOCO1, RBM22, LIN7C, CERK, WSB2, SDE2, GULP1, SHC3, TKT, DUT, HSPB6, ZNF286A, SLC25A37, G2E3, YIPF4, SESN2, H1-2, SLC7A1, CD55, ATP2B1, MAEA, LANCL1, VCPIP1, PLEKHB2, HOXA3, FOXP1, SQLE, CYBRD1, MAPKAPK2, CHST14, METTL9, RASSF3, RERE, S1PR1, ABCA1, FZD2, TXLNG, ORC2, FKBP10, TMEM135, KPNA3, BCL6, TOP2A, ING4, NFE2L3, PRDM1, SOCS3, MME, IL1A, PFKM, DCPH1, ELOVL4, ARF3, ALDH1L2, SLC2A13, GBGT1, MICU3, PRUNE1, GRB10, HNRNPUL1, RHOJ, IFIT1, SCAMP4, HDIP1, CDC42EP3, HERC4, MSRA, USF3, TIMELESS, PODXL2, ABCG2, INSYN2A, L3MBTL3, SCO1, RP2, CETN3, BACE1, VWA5A, BAZ1A, ZMIZ1, TCAF2, CZIB, DSEL, C6orf89, SLC35G2, MZT1, TMEM176B, AK3, TCP11L1, MED17, RAB29, ZHX3, UBFD1, YAP1, SERTAD2, NDRG1, WDR11, KCTD7, RAB2B, ARHGAP28, SUN1, CBX5, RNF7, FOXL1, PRDM8, SLC35E4, MAT2B, ZNF827, ABHD5, LRRC36, NAA40, PKD1L2, AKR1B10, DNER, FOXO4, AIMP1, CFTR, GNPDA1, MAP3K9, HMOX1, ATF2, INSYN2B, BRINP3, PRKX, N4BP1, GPR137B, ENAH, STK17B, ATAD2B, ARSI, CENPV, EGR2, IFT172, PARD6G, LPP, TOMM40L, DIRAS3, SLC31A1, CYP26B1, GARRE1, ADI1, NUP58, PHIP, ERH, ZNF106, MTAP, KATNBL1, AKR1C2, NDUFAF8, DCK, PSMB7, PDLIM7, DUSP5, INA, CARS2, BPNT2, MBTPS2, SLC35E1, MTMR12, GABRA4, ARHGAP6, TARS2, UBE2E1, DET1, UFSP2, LAMA5, USPL1, ZFAND5, CANX, BAG4, SESTD1, JAK2, NPTN, STK35, MAPK8IP3, SCN3B, SKA2, H2AJ, ERO1B, TDRP, NRAS, DPP7, CAMSAP1, MSMO1, KCNC1, TRPC4, LARS2, PGBD5, TMEM25, CCDC85B, HMG20A, SOCS5, CLASP1, RRM2B, BCL2L11, ATL1, RASSF2, ALPK2, ITGA2, FKBP11, CEBPB, STX3, ZNF324, PRSS22, DEGS1, PPID, CCNYL1, MPHOSPH8, DDB1, ETS1, LRRTM2, CNPY3, ADAMTS7, VCAM1, PAQR5, GEMIN5, BICD2, HMGA1, TSPYL2, HBS1L, SLC16A7, ADAM15, FAM13B, SPHK1, SYBU, FAM8A1, ATG2A, RARRES1, DDX18, RANBP6, NEDD4L, EIF5A2, SQSTM1, TTC33, CALB2, FAP, SRP9, CELSR3, AIFM2, CTBP2, ADGRL4, RAB4A, CBL, VWF, SCN7A, P4HA2, COL4A1, RAB9A, RBM41, SMOX, PHF14, CHIC1, COX6B1, SIAE, ENC1, FAM168B, PEAK1, NEDD1, USP22, HTR7, LMBRD2, DRAM1, HACE1, ADIPOR2, ARHGAP24, TRIM25, CDCP1, SMARCC1, SPSB1, TNIK, SMIM13, HTRA3, IFT140, DNAI3, GLI3, MGST1, VPS54, PAG1, NID2, CYGB, GPX8, GXYLT1, KLF5, SFXN4, SACK1G, IFI6, AGPAT5, DIPK2A, TMTC2, FLRT3, SEC61G, MAP3K3, FBLIM1, G3BP2, HINT2, RHOB, IQGAP2, CIAO3, TMEM158, PFDN6, ARHGAP29, COG5, POU2F1, ABCA6, MYCBP, FHL2, STAT1, SPRY2, TMEM119, NEDD4, TMEM234, ASNSD1, SDHC, LCORL, MTMR9, CLCN7, ERRFI1, SNX21, CD36, ZCCHC14, PIGF, VAMP7, ZNF486, NFIA, R3HDM2, CSF1, MGLL, HMGCS1, PRRC1, ADK, PARP12, SEMA3A, TBL1XR1, ZBTB18, HSDL2, GM2A, GUCY1B1, SLC39A9, HSD17B10, MACROH2A2, JUNB, NUFIP2, CHST2, LRP8, YAF2, FHOD1, MAP3K5, MOB1A, DDB2, AUP1, KMT2E, SPOCD1, KLHL2, ABCC3, NAA20, ANKRD13B, MARCKSL1, PIK3CB, SUSD5, SNRNP27, PRPSAP2, NXN, ACER3, ASPM, MTSS2, FCF1, LZTS1, ADCY9, PDCD6, SNAI2, NAPEPLD, EDNRB, RP9, RETSAT, RSAD1, ATP1B1, TEF, HACD2, ERO1A, FAM234B, TRIM4, HPS5, PNISR, KCNE4, LMAN1, STC2, RNF144B, MCOLN1, FAT4, PCBP4, ADSS2, HEXB, SERPINB2, NAMPT, RCAN1, PNP, APH1B, SOWAHC, LOXL4, SUMO3, NDUFA8, SCAMP5, UTP3, IFT20, CCNJ, TRIM2, IPO7, CFAP263, MDGA1, ERCC8, GABRB1, MAP3K1, F2RL1, MKNK1, GPR176, EVI5L, ADCY7, DNAH1, CDK13, TRIM23, NABP2, RMDN1, LAMC1, AGGF1, FTH1, ATP6V0A1, MMP10, STXBP5, ZC3H18, UBA6, VPS33A, CSDC2, DENND2A, NUMBL, PTBP2, BMP5, NUDT9, ANXA10, LRP11, CEP97, DIS3L, ZNF711, SCML2, SEMA3F, NUBP1, GINS1, C4orf46, PTPRN, GNA12, ZNF532, UBE2G2, SOCS2, STX18, MRPS7, WDR41, MYOF, PBX3, DBNL, EIF3J, KRAS, KYAT3, SDSL, MRPL15, PPA1, IFT70B, GREM2, DCUN1D1, LRCH2, EVI2B, B4GALT7, SLC4A2, ADRA1D, STAT2, SIKE1, TMEM115, PDK1, PRKAA1, CCT4, PPP1R37, GNPNAT1, GNB4, MSX2, FAM91A1, TNFSF15, CEBPD, LTAP1, ALG3, PLEKHA2, DPCD, LZTS3, VMP1, HLA-C, IDH2, CREM, NIPA1, HPS3, PTBP3, KDM5C, MMP24, RRAS2, FZD8, NUDT15, MAN1A2, CTHRC1, ABCC5, GNA13, MAP9, MAU2, CPOX, TRAF5, TMEM205, POLDIP3, GSAP, CARHSP1, ARRDC3, PKMYT1, CARD16, MT1X, TANGO6, LYRM7, PPWD1, GJD3, GABPB2, SPP1, TIMM10B, NRP2, IFT81, TCIM, PDE5A, FARSA, SCML1, DKK3, MTSS1, AREG, PRKAR2A, MCL1, HCFC2, TSC1, FAM107B, COL11A1, NDST1, TSPAN12, PRUNE2, MX1, PRRX1, MRGPRF, LRRC32, ZBED11, CDK2AP1, SNRNP200, HOXB6, COL14A1, ATF7, BPNT1, CFH, KIAA1191, PPP2R1B, DNMBP, GET4, SP140, VLDLR, UAP1, PKDCC, MEX3D, SH3D19, FRY, DGKI, UBLCP1, MAPK6, TMTC4, STRIP2, BCL2L1, AGT, PCMTD1, CAVIN2, CLCN6, VMA21, MMP1, LIMS2, HMGB1, SLCO2B1, SLC9A9, HTATIP2, INHBA, NEDD9, MSC, ARID1A, APPL2, MT1M, RTN2, BEX4, TSLP, TARBP2, RAB38, TGIF1, TXNL4A, WDR82, ERLIN2, RSF1, INTS8, EVL, LRRC23, USP12, COL15A1, TMEM101, BTF3L4, ATP8B2, JDP2, PYCARD, HS2ST1, SAMTOR, PIR, CCN4, TSC22D1, ZBTB44, CUL5, ATP6V0B, GK3, G0S2, AADAC, SIK3, CNIH1, CTDSPL, ZBTB7B, CACHD1, SCARF2, PAIP1, ILRUN, PRADC1, NNAT, MAN2A1, TBC1D4, SACS, BRWD1, CRIM1, KAT2B, SCAMP3, UGP2, ZNF677, KDM4C, FRMD4A, SGCE, UBXN2A, SVEP1, SLC4A7, STYX, MFSD8, DCBLD1, ARL2BP, WDR35, EVA1A, VCAN, ARSJ, INTS2, PHLDA1, STT3A, PCOLCE, TMEM26, SPIRE2, SPOCK1, GALNT10, RORA, AFAP1, TNFSF4, SH3RF3, CDKN2B, IER3, HMGXB3, CHFR, ZNF772, PPP2R5E, CABLES2, MAPKAPK3, ORC4, ERN1, GDI1, NPC2, EXTL2, ASNS, BPGM, OSGIN2, MC4R, PIGH, TP53INP1, CLDN12, UTP18, PCNX4, SMG8, ZC3HAV1L, TULP3, PLP2, ARID3B, LIN52, SPRY4, PCK2, LRRN3, FBXO41, PNMA8B, TMX1, FAM217B, SERP1, APOL3, NPC1, NINJ1, ENPP2, EIF2S3, FER1L6, TJAP1, DRD2, TAGLN3, CLMP, KARS1, HCN2, TMEM50B, EML4, CCP110, GLRB, AMPD3, VIRMA, CARD8, LYSMD3, TBCD, SLC25A44, SMIM43, DYNC1LI2, ITPR3, PTPN1, WNT5A, ACSL5, LYPLA1, ANKRA2, AMMECR1, ABHD6, CILK1, AP3S1, MRAS, PKIA, OSBP2, SAP30, TMOD3, GALNT11, SPRED1, DUSP10, TNFRSF10C, MITF, RAB3A, CORO2B, APOL6, KDM3A, TRAK2, SLC38A5, UPP1, MSL3, KISS1, FYN, NDUFB5, SUCLG1, PCSK7, TMEM128, COL5A3, KIF26B, PCDH18, HSD17B12, HSD11B1, SRPK2, SMURF2, MPI, TMEM160, NYNRIN, MYG1, AR, POPDC3, EDA2R, RNF167, HRAS, SAT2, GAS2L3, RECK, RNF157, TMED5, SPATS2L, ULBP2, PDLIM3, SETD7, SESN3, STX6, ADAMTS12, MDH1, TFRC, XIAP, TENM3, DHX40, ERV3-1, ANO1, DOCK4, TFCP2, SLC36A1, DENND3, RNF11, SCD, IQSEC1, UBN1, PLSCR1, OSGIN1, GLDN, GAS1, PDE1A, MMP3, ULK3, ZCCHC4, PIM1, FOXN2, CRISPLD2, COX4I1, VPS4A, TUSC3, TEX29, HNRNPH2, SMARCAD1, EDRF1, GNPTAB, BCAT1, R3HCC1L, LSM14A, ARL6IP1, NETO2, YWHAH, SARM1, GBP1, C2CD5, SHISA3, E2F6, CLIP4, SLC41A2, ELK4, MCU, DNAAF9, HMGXB4, ARG2, PHGDH, ZNF300, RNF19A, CDON, RTN4IP1, HAS2, BSN, PANX1, TMEM192, TSPAN13, CHMP2B, NDNF, ARHGDIB, U2AF2, KCNA3, KIAA0930, SUZ12, ADPGK, CEP135, NOB1, PANK3, PAN2, STIM2, UBAC2, PLEKHA6, WNT2, CHGB, SRD5A1, SLC20A2, RASA2, CADPS2, LIMA1, CSGALNACT2, HCN3, SCP2, SLC2A3, CKAP4, LBR, NEGR1, BMAL1, GGCT, CHM, GSTCD, SRRM1, ULK2, TMOD1, RAMP1, PPFIA3, SRSF2, MARCHF9, DDX39A, DHCR24, CD276, CERS6, CLOCK, EMP1, MMGT1, GMCL1, UBN2, WWC3, HIF1A, PTGR1, METTL16, GDAP1, SLC66A1, SCLT1, HEG1, YOD1, MFSD11, GCH1, REX1BD, GDF5, AMN1, DNAJC11, MRPL10, SERPINE2, TMEM68, TSHZ1, OCRL, PKD2, PMP22, RNF121, SLC49A4, G6PC3, LIG4, PGM2L1, MRPS10, PERP, TMEM63B, SLC36A4, MAML1, NUP50, TBC1D19, TUT7, P4HTM, HK2, GPR63, ZYX, ATMIN, RABL2A, PDLIM4, MLLT11, SLC9A1, CTPS1, HERPUD2, HNMT, ELN, DBT, SLC16A6, APOLD1, IPO8, CLU, SNAP23, JADE2, EOGT, PSKH1, PSAT1, CXCL5, IFIT3, LAMTOR3, SOBP, TMEM256, PCNA, TMEM97, FSTL1, MARS2, SH3RF1, NAGLU, CTSL, CAV2, B4GALT3, ACTG2, ZNF689, OAS3, MAST4, SDC1, TSHZ3, GK, ARL4C, IBTK, ATP6V1C1, PLPPR2, GDF15, IQCK, EPRS1, NFS1, NACC1, CASP7, VASH1, FRS2, RAP1A, BRI3BP, SGMS2, ASPHD2, USP49, FAM171B, GPR107, SLC25A15, C3orf52, OIP5, FGL2, C17orf75, SLC5A6, AP2A2, ANO4, RBMX2, ZNF24, COA3, PARD6B, MTHFD2L, AKR1C1, PSD3, XYLT1, SLC2A14, STAG2, NCBP2, SEL1L, GSTO1, IL33, CRYL1, SAMD9, PTPN21, GALNT1, SNX9, TLR6, RUFY1, THSD7A, GSTA4, TRAM1, PDE6D, ZBTB5, JUP, IL33R, EFHD2, STT3B, DOLPP1, CDC50A, TSC22D2, MCCC1, SYP, MED4, SYPL1, GALNT18, OGA, MAP2K6, GABPA, KIFAP3, EIF4G1, SMAP2, STEAP1, NICOL1, IL32, FOXN3, KRABD5, SLC29A1, FGD6, ZNF516, JAM3, RFXAP, HINT3, MSH6, SLC38A4, TMEM64, ORMDL3, BARD1, MTF1, AREL1, CPNE2, ATP6V1G1, ATP2A3, CTSB, ACTG1, ZC3H12A, PDHA1, HBEGF, ROR1, CRMP1, DECR1, HDAC4, SDCBP, HOXB3, GREB1, CD59, CAPN15, GNG2, SECISBP2L, HNRNPD, NEFM, TRPA1, TACC2, SLC33A1, IDH3A, NAB1, ZNF395, SUCO, TRIM22, FEM1B, EEA1, MAP3K20, CTSD, ADAMTSL4, FEN1, HELLS, TMEM54, ZBTB41, PGAM4, CRTC3, KCTD10, CBS, KITLG, INMT, CCBE1, RALBP1, CACNA1G, KLHL8, MID1IP1, PIP4K2C, QSOX2, OASL, TUBG1, UQCC6, MAPK13, FAM13A, SPR, PITX1, CLN6, ZNF580, POLG, GPRIN1, C1orf52, BMAL2, VAT1L, ABRAXAS2, LBH, RCAN3, ACAT2, GCC2, BDKRB2, CXCL3, GMPR, TGFB1I1, GLA, CDK19, ADAM9, CBY1, CTDSPL2, MAPK8IP2, ZNF385D, IRAG1, NSMAF, KLHL24, JADE1, DYRK2, PRTFDC1, EZR, RDH10, KIF20A, GMFB, CEP15, HBP1, PIDD1, DLL4, SLC43A3, TRAF3, CDCA4, SASH1, TP53I3, HGSNAT, TOP2B, FKBP4, KLHL36, TMED7, FLI1, OSTM1, ALS2, STMN3, WLS, NBEAL1, IPO13, RHOQ, ALG14, CDK5R2, MYLK, FSD1, SYS1, SCN1B, TMEM44, MRPL20, SCG2, FER, COMMD8, VTA1, NEK4, UBASH3B, SEMA6D, AFF3, TMEM47, FADS1, ANK2, ME1, HNRNPF, LRRC8A, GAREM1, SSBP2, PTGS2, ACVR2B, SFPQ, GGH, ABLIM1, YWHAB, KLHL29, MAPK12, CPLX1, VPS36, PABPC1, STOM, YRDC, INKA2, CTSO, MTHFD2, NUDT21, PRNP, CEP170B, ZNF354A, HSD17B11, MAPK11, LCA5, WDR45B, JMJD4, GYS1, DTD2, ELL2, MT1F, DUSP2, GPRC5B, CNN2, CAVIN1, DPY19L4, SC5D, ZDHHC21, EFNB1, SRF, FGF1, MED20, THNSL1, CASP2, GSTO2, ARRB1, FERMT2, HERC6, HMGN3, UIMC1, WNT7B, DNAJA3, HOXA9, RAB1A, TMED3, BRSK2, MICA, PPP1R3C, ALKBH5, ARAP3, FKTN, APPBP2, DNAJC7, LGALS3, HNRNPA3, GOLM1, TMEM198, LURAP1L, CTNNBIP1, SLC22A23, SORL1, NTN4, ACTB, NTF3, LCLAT1, FAS, STK4, PRMT3, ANKRD13A, PDP2, UTRN, TMOD2, IFIT2, SYT7, CYP19A1, MINDY2, SAAL1, TMEFF2, SFT2D3, RO60, TRIM33, TXN, LHFPL2, DISP2, NRBF2, ACTA2, TUG1, SLC31A2, ADM2, MFSD2B, RGS20, RALA, PHEX, RBL2, RNF13, LONRF1, TBXAS1, CIRBP, IFIH1, SLF2, DCUN1D5, TIMP1, TMEM9B, MRPS23, ADAMTS2, KLC2, TLE3, RBMS1, RSRP1, TOMM20, HIP1, SRFBP1, FNDC3A, ARF6, NAA50, ZDHHC7, CUL2, EIF4EBP1, RGS18, LXN, ARNT2, SDR39U1, PPM1D, SPATA7, MYEOV, HSBP1, RSPO3, YWHAG, SRSF6, CNIH4, HDAC5, SELENOW, PTGFR, LUM, NUCKS1, MN1, MMD, GAP43, ITGB1, PSPH, ORC6, PTK2, RALGPS2, RNF14, FBXO45, CACUL1, ROCK2, FIBIN, RITA1, MEX3B, DGAT1, GPC4, BTN2A2, SNRPC, SPPL3, UNC5B, SLC23A2, PDE1C, DOK1, SFXN2, RAN, KIF2A, FBRSL1, TLNRD1, C3AR1, G6PD, LMOD1, NRIP3, TBC1D2B, PYROXD2, CITED2, PGAM1, TMEM167A, ANKRD46, NHSL3, COMMD6, RYBP, HMGA2, TNKS2, TWF2, PSTPIP2, GPATCH11, TMSB4X, CYRIA, SLC35D2, RGL1, PITHD1, TAF9B, VPS37B, GNG4, ANKRD10, CCNK, ANKRD44, TXNRD1, MFSD2A, TMEM176A, FBXO36, ZNF254, SRPX, EZH2, COMMD2, APCDD1L, CYB5R1, CDKN2A, BRINP2, SMAD7, SELENON, CCDC117, FBXL16, SLC44A1, KIF4A, IL13RA2, ADAMTS5, GXYLT2, APBB1, AEBP1, KREMEN1, SOAT1, PLCB4, EIF2S1, S100PBP, DONSON, CCN1, GNPAT, APOBEC3B, SQOR, ZFAND2B, CRADD, DOP1B, FBXL2, PNMA1, TTL, GPC5, CDC42SE2, ZC3H4, NAE1, ST8SIA4, SEMA7A, CCDC18, SLC66A2, IGFBP3, CD82, GPR157, MCUR1, SLC25A13, CELF2, CXCL8, TM4SF1, RNF182, TES, NOL7, IDS, ZNF251, FOXO3, WBP2, FAABTP, OAT, RABL2B, MGAT1, PDHX, TUBB6, TSPAN5, AMOTL2, PTGS1, MTCL1, SAR1A, CNNM2, CYCS, MGRN1, JAG1, SLC18B1, WIPF1, MCM7, SHMT2, CXCL6, FLOT1, MTRF1L, POLR2C, ECSIT, B3GALT6, SLC39A10, TADA2B, AK4, MT2A, PRKG1, AK5, ZMAT3, NHLRC2, PDCL, SEMA3C, PTHLH, PRR14, NAPG, RAB3IL1, RUNX2, ADGRE5, CD2AP, NPHP3, UBIAD1, FAM180A, ADORA2B, IGSF8, ZNF697, EPAS1, TMEM38B, MBOAT7, RPS6KA6, DPYSL3, PKN2, NT5DC1, CDC40, CLIC4, RHBDD2, SLC66A3, CXCL2, PRR11, NEU1, C6orf62
Column: MSB-17-e9760-s005.xlsx-C_Ctrl_v_HMGB1-KD_IMR90-Gene
Caption: fold change of > 0.6 were deemed as differentially expressed and listed in Dataset **EV3**  Dataset EV3  Click here for additional data file

Genes (1772): PDCD6, ROR1, CLCN7, TNIK, ERRFI1, MFSD2A, TXNL4A, CD2AP, TMCO4, SLC66A3, ACER3, FRS2, LRRC8A, UPP1, SLC2A3, PRUNE2, MMGT1, CELSR3, RNF150, VAT1L, ARAP3, PNP, UTP3, SESN3, BTN2A2, TULP3, FSTL3, SLC49A4, CAVIN1, ING4, DNMBP, TNFRSF10C, UBXN2A, RSPO3, LANCL1, MED20, ZBTB5, RITA1, NAE1, CTDSPL, USP22, TXLNG, TMTC3, SCD, HINT3, ABLIM1, KREMEN1, CCDC117, RIOK3, C1orf52, SPRED1, NID2, COG5, SP140, SEZ6L2, GYS1, MTAP, INTS8, CSDC2, MACROH2A2, TOP2B, H3-3A, FLRT3, HGSNAT, PHF14, SCLT1, FSAF1, UBFD1, MRPS7, YAP1, LZTS3, LAMA5, AR, NTF3, RUNX2, SLC16A6, CCN4, ULK3, TRAK2, RANBP6, DHRS7, ACVR2B, HOXB6, NEDD4L, EFHD2, HCN2, PMP22, CDCA4, SYP, INA, CERK, S100PBP, TUBG1, TMED8, POU2F1, SPHK1, NEFM, CALB2, MORC4, KYAT3, CCNYL1, PPARGC1A, HCN3, RAP1A, MRPL15, IDS, CADPS2, OSTM1, COL5A3, YOD1, IQGAP2, TMEM115, RHBDD2, TBCE, TMTC2, HNRNPF, PABPC1, GNG2, SACS, PITPNM1, ADCY7, ZC3H4, IL33, CEP15, PREP, PSTPIP2, PCDH18, TRIM33, SMIM43, PHEX, FZD2, SLC66A2, MFSD2B, PRDM8, SVEP1, IPO8, GJA1, ZNF117, FZD8, EPRS1, TTC33, KDM3A, NFYB, TWF2, MED17, MAP3K5, MRAS, NDNF, GARRE1, RNF144B, CHST11, LRRTM2, MYEOV, SLC6A9, SLC43A3, BARD1, TMEM38B, COL4A1, CAPN15, RNGTT, SYNC, ANKRA2, AP2A2, IFIH1, FRY, CYP19A1, WIPF1, COL14A1, IFI6, UBASH3B, TCAF2, R3HCC1L, GDI1, HNMT, ASNSD1, TMED5, PRKAA1, LOXL3, GPR180, LRRC36, PSME4, FBXO28, MED28, CDCA7, FKBP4, TSLP, SARAF, REST, ATP6V0B, MAP9, HMG20A, LAMA4, NRIP3, YIPF4, UIMC1, GABRA4, POLG, MC4R, ANK2, LRRC32, LAMC1, MRPL10, RNF121, RALA, CXADR, CCDC85B, PITX1, DPY19L4, TMEM101, IFT20, ZFAND5, MKI67, CDC40, DYNC1LI2, KLC2, YAF2, LHFPL2, DCUN1D5, PREPL, GALNT1, MEX3B, FAM13A, NUAK2, SOD2, VCAN, BPNT1, METTL16, TRIM27, MTHFD2, UTRN, RBM41, NIPA1, MSC, OSGIN1, C3orf52, ARL6IP1, DYRK2, PPID, G0S2, SNRPC, CTSO, RP9, PRADC1, CRTC3, NEK7, NRAS, FRYL, SCAI, ZHX3, TOMM20, STX1A, CNPY3, DIRAS1, PYCARD, METTL9, CPNE2, TFRC, MAEA, CIRBP, AEBP1, SLC39A10, HK2, DBNL, PSG4, GDF5, HSD17B11, SLC22A23, RGS17, CAMK1D, STX6, STK35, ISG15, SLC38A5, BRINP2, ATF2, ANKRD46, GAREM1, KCNA3, KLF5, DCPH1, PPM1D, LTAP1, TARBP2, RASSF2, ATMIN, HBP1, G6PC3, PTGS1, GJD3, MATN2, CEP97, COA6, MBTPS2, ARHGEF10, USPL1, GPRIN1, CPLX1, VMA21, HDAC4, NAA50, LMBRD2, PDK1, VASH1, RHOQ, NMD3, PRXL2A, ZCCHC4, RYBP, SRF, DCK, SAR1A, MAPK13, NRP2, RTN2, ATP1B1, SLC16A7, PCNX4, MFF, SPOCK1, RSAD2, ANXA10, DGKI, IBTK, PCSK7, SESN2, PRKG2, VPS36, MID1IP1, GGCT, WTIP, CXCL3, TSPYL2, NSMAF, GLA, APAF1, GINS1, STT3A, LIMA1, BCL2L11, CFH, SLC33A1, DIPK2A, CDK2AP1, SMURF2, FEM1B, MRPL20, EREG, ADGRA2, APOL3, SERP1, SCG2, GPC5, EVA1A, DNAJC7, GCH1, HPS3, ALS2, RRM2B, OSBP2, ADIPOR2, CRABP2, IGSF8, TSHZ1, SLC7A1, MPI, RAB2B, GULP1, TMOD3, NEK4, SOAT1, ARID3B, ADAMTSL4, S1PR1, AKR1C1, FLOT1, PDPN, SPOCD1, ATG2A, MMP24, WDR82, RAB3A, INTS2, GAS1, GALNT11, PDHX, MSRA, PITHD1, MAPK11, DBT, TRAF5, TSPAN13, PFDN6, FBXO22, RALBP1, WDR41, PGAM1, CNNM2, RAN, MRPS23, RABL2A, MAN1A2, UGDH, HSD11B1, THY1, SRP9, CEP135, GNPAT, DMAP1, SLC66A1, N4BP1, PPM1B, EDA2R, DCBLD1, FAM107B, NDUFA8, SLC38A4, GPR157, VCPIP1, RAMP1, SNX29, CDC42EP5, GALNT18, KDM5C, PDE1C, DSEL, PDLIM7, VWA5A, EIF5A2, VASH2, CCNJ, GNB4, MTMR12, HSDL2, FERMT2, EDRF1, SHC3, MTMR9, LMO7, LYSMD3, GK, NTN4, RPS6KA6, ADAMTS2, ATP8B2, WDR35, PRUNE1, TCIM, SMAD7, NDST1, VPS41, SCN1B, LSM14A, STRIP2, CCDC18, H1-2, FBXL16, KCTD7, ZBTB44, PDCL, HERC5, SLC18B1, TBCD, RBMS1, G2E3, SLC41A2, LPP, VPS33A, FASN, PKIA, ULK2, UBIAD1, RASA2, SHISA3, FADS1, DUT, ADGRL4, CDC42EP3, GLDN, NUMBL, MAML1, PKDCC, BACE1, MAN2A1, MT1X, NAPEPLD, SRPX, PRR11, GLRB, PBX2, TMEM25, SLC6A8, AGGF1, G6PD, PAQR5, MAU2, HACD2, C6orf120, ADAMTS5, CPOX, ARNT2, SKA2, CIAO3, PIGF, TMEM135, RMDN1, BRINP3, NFIA, VWF, TES, NUP50, TP53INP1, ABRAXAS2, SASH1, CTSD, ORC4, PLSCR1, GPC4, ERO1A, ZNF385D, AGTR1, FRAT2, SERTAD2, CILK1, SLC6A15, R3HDM2, CYB5R1, GNPDA1, CFAP263, FGD6, ZMIZ1, PIGH, DENND2A, SPSB1, HPCAL1, TRIM4, ADRA1D, CACNB3, TUBB6, BCL2L1, PSPH, PEAK1, RETSAT, PDE6D, STEAP1, HNRNPUL1, SIX1, SUSD5, KRAS, NDUFAF8, GET4, FYN, AGPAT5, KLHL24, ANKRD10, BDNF, GPR137B, CHIC1, INSYN2A, PTHLH, QSOX2, RERE, ARF6, CBX5, PCK2, KITLG, PHGDH, LXN, FAM13B, CXCL6, CEP170B, PCBP4, NCBP2, TIMP1, SSBP2, PSD3, GMFB, NAA15, ASNS, FARSA, WWTR1, SOCS3, IFIT2, SLC4A7, HERC6, MGST1, ENPP2, PTGR1, RCAN1, SOBP, CUL5, SCML1, LMAN1, LCORL, LYPLA1, TBC1D19, VPS54, SPRY2, PTGS2, CDKN2B, SPP1, TADA2B, TNFRSF21, DNER, BTF3L4, BSN, INMT, ACTG2, SNAPC5, MINDY2, IFIT1, SAMD9, MDGA1, GXYLT2, ANO1, TRIB1, SDE2, PPP2R5E, PDLIM3, PFKM, SOCS2, HTR7, MSL3, RASGRF2, RAP2B, IL1A, E2F6, CLU, DOLPP1, SAT2, TRIP12, CTBP2, AK3, SIAE, SLC23A2, WNT7B, RMND5A, AADAC, BTBD3, CDC50A, JAM3, PMAIP1, MCU, STK4, IQCK, DKK3, UBE2E1, ADK, GPRC5B, TJAP1, XYLT1, TLE3, ARF3, TNFSF15, HOXB3, ANO4, ALG3, GAB1, SFPQ, FAM217B, EPAS1, TUSC3, NPC2, TMX1, EIF2S1, ARL10, CLDN12, CDON, C3AR1, ATP6V1C1, SMARCAD1, KAT2A, TMEM192, MAPKAPK2, MAPK8IP1, SUMO3, MAPK8IP3, RAB1A, FOXP1, ZNF677, FAM171B, PSKH1, DRD2, CNTN3, KISS1, ZC3H18, CHFR, ZC3H12A, HERPUD2, IL32, CD82, MDH1, CCT4, UNC5B, HBS1L, CACUL1, SEMA3A, HDIP1, AP3S1, RGS18, SDR39U1, PRRX1, GALNT10, CYRIA, DRAM1, P4HTM, ETS2, ACTA2, CLIP4, ABCA6, ZFAND2B, ZNF697, FRMD4A, PKN2, BHLHE40, TBC1D2B, RNF11, NAA20, FOXN3, GPATCH11, NEDD1, GABPB2, MYO1E, CTSL, STOM, AFF3, CSGALNACT2, ZBTB7B, CASP7, HMGXB4, DDB2, GABPA, AREL1, DUSP10, ZNF772, TSHZ3, HMOX1, CAVIN2, MAP2K6, CCDC112, TCP11L1, AFAP1, ITPR3, VIRMA, MZT1, CCNK, SHMT2, FAP, GRIPAP1, TRPC4, LRRC23, NFE2L3, YWHAG, ZNF532, ME1, NPHP3, TBCEL, TGFB1I1, SEMA3C, PRDM1, ZDHHC7, SRSF6, CETN3, TMEM205, SLC36A1, OAS3, CCN1, SMIM15, POSTN, PALLD, EGR2, GALNT7, DIRAS3, KAT2B, ABCA1, PNPO, DTD2, KNL1, ALDH1L2, YRDC, PGM2L1, NINJ1, SIKE1, FKBP10, SLF2, GEMIN5, SCO1, AKR1C2, TRIM22, TMEM97, DEGS1, CNN2, HOXA9, SRSF2, FUBP3, FAABTP, MMP1, LDB2, SPIRE2, GPX8, GSTA4, ELOVL4, CD59, OSGIN2, CLASP1, CPA4, IPO13, MT1M, HS2ST1, SLC39A9, SLC35D2, RRAS2, CARS2, PSAT1, SCAMP3, STAT1, DNAAF9, CBY1, SSR1, REX1BD, SUN1, MKNK1, MYLK, SPATS2L, HOXA3, LIG4, ARID1A, FTH1, AKAP10, ATL1, ORMDL3, MTSS1, BMAL1, SECISBP2L, MBOAT2, NEDD9, RDH10, CD276, MTCL1, VDR, TRAPPC11, ADAMTS7, SEMA7A, TMED7, MSMO1, WNT2, HIPK2, SLC20A2, DICER1, RSAD1, LONRF1, KIF4A, ZNF711, PRSS22, SEMA6D, RASSF3, ITGB8, TNFAIP6, APH1B, MCUR1, HTATIP2, LAMTOR3, ERV3-1, ZNF286A, ENC1, KCNC1, GNA13, NUDT21, SDCBP, GPRC5A, HMGCS1, PGAM4, APPBP2, ORC6, TIMM10B, ENAH, TBC1D4, WDR45B, RNF7, PBX3, PRKAR2A, MMD, CTDSPL2, MTMR6, DOCK4, GAS2L3, ADAM15, PDLIM4, GDF15, TMEM63B, OAT, NAALADL2, SLC35B3, SEC61G, G3BP2, CORO2B, MED4, SUCLG1, SPRY4, BAZ1A, CD36, STIM2, COA3, PIM1, DPCD, PCOLCE, ARHGAP28, KMT2E, SNAI2, SCAMP5, EZR, ELL2, LIMS2, IFT172, ZNF106, GMCL1, VAMP7, NFIX, FKBP11, PLBD2, TARS2, STAG2, TGFB1, LUM, SMARCC1, RGS20, THNSL1, POLDIP3, ERCC8, DET1, SCML2, TMEM9B, TMEM50B, ADPGK, MICU3, EVI2B, JAG1, ABHD6, GRK3, MPHOSPH8, CEBPB, SLC5A6, TBL1XR1, RBL2, TIMELESS, USP12, MN1, HINT2, AUP1, FOXL1, HEG1, EXTL2, FAM117B, DUSP8, CYGB, NBEAL1, TGIF1, SH3PXD2B, HMGXB3, ARHGAP24, GSTO1, IFT81, ERLIN2, JADE1, B4GALT3, CHST14, PTBP2, IL33R, CABLES2, C4orf46, RTN4IP1, PLEKHA2, ADCY9, RORA, TANGO6, SAAL1, TUT7, FGL2, MCM2, MAP3K20, CXCL10, TMED3, DIS3L, MARS2, JUP, PTPN1, SNX9, PDP2, ACSL5, HYCC2, TACC2, EPHB2, SELENOW, APH1A, STT3B, CDK19, RO60, APOLD1, CUL2, HNRNPA3, IDH3A, MSRB3, DDR1, HLA-C, PPP2R3C, SLC31A1, SYT7, SFT2D3, VPS37B, KCNE4, MYG1, GBP2, TRAF3, CBL, RHOJ, PARP12, PDHA1, ARSJ, UQCC6, PCMTD1, NUBP1, CELF2, TRIM2, ERH, MSH6, NUDT9, INHBA, SLCO2B1, RAB23, UBE2G2, MTF1, CHM, MCOLN1, B3GLCT, SORL1, ELN, TNKS2, SMG8, SUZ12, HNRNPD, CCBE1, BMP2, TMEFF2, MYOF, SCARF2, BMP5, ALPK2, LCLAT1, TRIB3, GSTCD, SPATA7, ARHGAP29, DUSP2, SIX4, NT5DC1, CREB3L1, TOP2A, SFXN2, F2RL2, PAIP1, AHR, TMEM198, PNMA8B, EEA1, CALCOCO1, CRIM1, RSRP1, LCOR, PERP, RELL2, LIG3, FIBIN, BICD2, PPA1, CCDC121, RNF182, TSPAN5, RNF167, ACTB, SH2B3, EVL, CFTR, FKTN, SFXN4, TPM1, PTBP3, MAPK8IP2, MITF, MRGPRF, PAN2, SHC4, C6orf62, SMIM13, ABCC3, TMOD2, TMEM64, DOP1B, UBLCP1, CREM, CTPS1, PRKG1, OCRL, SGTB, SRP19, RAB38, TLNRD1, FAM168B, ZDHHC21, CACNA1G, SGMS2, ARL2BP, GBP1, SRFBP1, WDR11, WSB2, SLC9A1, TBX5, TMOD1, TUG1, PRPSAP2, MAPKAPK3, RAB9A, TKT, FOXO3, PRNP, GNPNAT1, NDUFB5, SLC2A13, APCDD1L, IFIT3, ARRB1, SCN7A, ARHGAP6, ATAD2B, MTHFD2L, RCAN3, AMN1, PCNA, TMX3, GNA12, IL13RA2, SAP30, ISOC1, SLC35G2, VGF, HSPB6, PPFIA3, DCUN1D1, VMP1, SIK3, SLC35E4, SRPK2, RNF19A, ADAM9, JMJD4, DECR1, MGRN1, TXNRD1, KRABD5, CNIH3, ELK4, RNF14, TMEM119, PAG1, RSF1, ATPAF1, IGFBP3, RFX8, MLLT6, SYS1, AK5, HIP1, KLHL29, L3MBTL3, HSD17B12, PNISR, MYCBP, MAST4, PNMA1, MSX2, F2RL1, CEBPD, ZNF516, ZBTB41, LRCH2, COMMD8, STXBP5, GBGT1, SOWAHC, TAGLN3, UTP18, CXXC5, GK3, LBR, ZNF354A, CBS, SNX21, SLC25A37, PPP1R3C, APBB1, SLC9A9, HEXB, NAA40, MTRF1L, ZNF827, PHLDA1, SETD7, MX1, TNFSF4, KLHL8, RARRES1, ACAT2, TOMM40L, SLC25A44, GGH, ATP2A3, RNF157, ANKRD13A, ADORA2B, TRPA1, TEF, RBMX2, KIF20A, RGMB, LYRM7, THSD7A, NETO2, ZNF300, WWC3, ADAMTS12, AIMP1, PTGFR, PTPRN, WRNIP1, AREG, EML4, TRIM25, COX4I1, SNAP23, HRAS, TMEM256, MT1E, EZH2, FER, CASP1, HNRNPH2, LIPG, ZNF324, STK17B, PODXL2, STARD3NL, DUSP5, VTA1, GABPB1, GMPR, KIAA0930, FBXO41, SLC44A1, CDCP1, MMP10, UAP1L1, ENDOD1, LURAP1L, B4GALT7, ARL4C, PKD1L2, STYX, LRP8, HTRA3, MAPK6, FAM234B, SDSL, MAP3K3, PDLIM1, ZMAT3, HSBP1, GPR107, WBP2, NAPG, NNAT, SYBU, ABHD5, TMEM54, PKMYT1, FSTL1, ITGB1, ABCB10, LRRN3, ARSI, PPP1R37, STC2, PIP4K2C, DNAJA3, PSMB7, BDKRB2, C6orf89, VCAM1, HCFC2, C2CD5, TMEM176B, ARLN, RNF13, MAT2B, MT1F, UBN1, GSAP, CXCL5, ATP6V1G1, KIFAP3, NPC1, SLC25A15, PANK3, ADM2, NRBP2, FAM180A, RFXAP, SCAMP4, KLHL2, CHMP2B, SYPL1, RUFY1, ALG14, CYBRD1, TMEM160, SH3RF3, HDAC5, SMOX, FAM91A1, SEL1L, ATP6V0A1, GUCY1B1, DNAI3, SKP2, AMOTL2, GAL3ST4, MME, UBN2, ILRUN, FEN1, CDK13, ZNF689, CITED2, BRSK2, UBAC2, FOSB, CANX, IL7R, EVI5L, STX3, BMAL2, RAB4A, EOGT, CAV2, ABCG2, MKLN1, TDRP, NEGR1, TMEM234, LCA5, LMOD1, MTSS2, HMGN3, CARHSP1, HELLS, ULBP2, SQOR, RNF152, OASL, PKD2, SQLE, RAB3IL1, CNOT6, UBA7, HPS5, CLCN6, MMP3, CAMK2N2, STAT2, SDHC, AIFM2, CRADD, CNIH1, UGP2, TENM3, LBH, NAB1, SLC36A4, PRMT3, VLDLR, GCC2, GABRB1, PRP4K, NEDD4, CLIC4, ITGA2, HAS2, IQSEC1, CENPV, MAP3K1, ST8SIA4, SLC31A2, IRF2, PRKX, LZTS1, CHGB, NICOL1, SOCS5, CRMP1, SESTD1, FOXF2, WNT5A, ZNF486, PHIP, SH3D19, BAG4, ZNF395, SDC1, SCN3B, DENND3, KIAA1191, ADSS2, SPTSSA, CXCL8, EIF2S3, MFSD11, SFXN1, GREB1, ASPHD2, SC5D, DNAH1, ARG2, FSD1, TLR6, MLLT11, CACHD1, LOXL4, CZIB, SAMTOR, MFSD8, TSC22D2, GADD45A, SLC29A1, IER3, GNPTAB, GAP43, PALM2AKAP2, CDK5R2, ZBTB18, NUP58, GRB10, MEX3D, ZCCHC14, ZYX, TUBG2, FGF1, COL11A1, FLI1, CARD8, MRPS10, TNFAIP3, EHD3, NDRG1, PIR, FAT4, ZNF251, TFCP2, LARS2, FAS, PGBD5, AKR1B10, NBL1, CXCL2, SNRNP200, ACTG1, FAM8A1, GNG4, ARRDC3, JADE2, CASP2, CKAP4, PTGR3, CTHRC1, JUNB, CYCS, ROCK2, HMGB1, PANX1, CAP2, TMEM176A, FER1L6, OGA, TMTC4, SLC35B2, SLC4A2, TMEM167A, GREM2, COMMD6, TMEM47, TSC1, ZNF24, PTK2, TTL, TXNIP, EIF4G1, HERC4, KCNH2, DHX40, ETS1, H4C15, CHORDC1, DGAT1, LGALS3, RECK, PTPN21, DONSON, CYP26B1, XIAP, ATF7, ATP2B1, RALGPS2, SGCE, CLN6, APOL6, HMGA1, YWHAH, HACE1, SLC35E1, LIN52, PPP2R1B, GLI3, SNRNP27, POPDC3, ZNF254, TET2, VPS4A, SMAP2, NACC1, SQSTM1, CLOCK, PPWD1, STMN3, MCL1, PRRC1, IFT140, B3GALNT1, UTP15, PIDD1, FOXN2, TXN, P4HA2, SRD5A1, UBQLN2, TM4SF1, RGL1, PLEKHB2, COL15A1, TVP23B, EDNRB, GXYLT1, NEXN, BRWD1, KIF26B, COMMD2, SEMA3F, PARD6G, ALKBH5, HBEGF, NOB1, WDR47, EIF3J, NCOA2, MAPK12, EMP1, ZNF451, BCAT1, RBM22, TRAM1, RBM15B, LIN7C, NYNRIN, SLC25A13, SCP2, FAM120AOS, IPO7, KLHL36, AMPD3, NATD1, FBRSL1, IMPA1, UBA6, CDKN2A, KPNA3, ABCC5, PLEKHA6, C17orf75, APPL2, SARM1, FHOD1, SLC9A6, FOXO4, PDE5A, IFI44, SRRM1, TP53I3, EIF4EBP1, TAF9B, YWHAB, CTNNBIP1, SH3RF1, NPTN, FBXL2, NAMPT, NABP2, ERN1, GM2A, SUCO, SLC4A4, BEX4, PRTFDC1, ARHGDIB, USP49, HGF, CAMSAP1, UAP1, NOL7, COX6B1, YEATS2, KCTD10, NHLRC2, GPR176, DDX18, TMEM44, PDE1A, TEX29, DOK1, DPP7, DPYSL3, TSPAN12, MGAT1, NUDT15, SPR, DDX39A, CRISPLD2, CTSB, KIF2A, FBLIM1, CIZ1, ID2, U2AF2, TMEM158, SOX5, DEPDC1, ERO1B, OIP5, IRAG1, MAPK9, NEU1, CERS6, BPNT2, JARID2, NFS1, PIK3CB, SERPINB2, SEC61B, AMMECR1, SP3, NRBF2, INKA2, RAB29, STX18, DYNLL2, FNDC3A, EFNB1, ARHGEF28, NAGLU, TMEM68, ZNF580, UFSP2, RP2, SLC2A14, TBXAS1, B3GALT6, AGT, MCCC1, BRI3BP, VPS4B, FCF1, WASHC4, CARD16, HIF1A, RHOB, CSF1, TSC22D1, DISP2, GDAP1, TMEM128, NUCKS1, KATNBL1, HMGA2, ZBED11, POLR2C, MARCKSL1, WLS, PARD6B, SACK1G, ANKRD13B, CDC42SE2, AK4, JAK2, TMEM26, MRPL32, CNIH4, JDP2, MOB1A, TRIM23, DHCR24, MGLL, BPGM, NXN, RABL2B, TMSB4X, PRPS1, PLCB4, PYROXD2, CRYL1, LRP11, APOBEC3B, MICA, GTF2IRD2, NREP, ASPM, USF3, CD55, CLMP, KARS1, MBOAT7, GPR63, ADI1, MICAL2, ORC2, ZC3HAV1L, FBXO36, DNAJC11, PRR14, MCTP1, MT2A, DLL4, MCM7, HSD17B10, MAP3K9, RAB31, DDB1, PLXDC2, GOLM1, GSTO2, ANKRD44, SELENON, ECSIT, CHST2, NUFIP2, PLP2, INSYN2B, FBXO45, IDH2, H2AJ, BCL6, CCP110, FHL2, DMD, NHSL3, SPPL3, KDM4C, SERPINE2
Column: MSB-17-e9760-s005.xlsx-C_Ctrl_v_HMGB1-KD_IMR90-gene_name
Caption: fold change of > 0.6 were deemed as differentially expressed and listed in Dataset **EV3**  Dataset EV3  Click here for additional data file

Paper: PMC8224457 (part 3 of 4)
